Paper: PMC4411964
Gene lists read by software from the paper's tables and supplementary files (Rummagene). Names were converted to human gene symbols, whatever the organism studied; row order is not kept.

Column: v1.xml-Table_3-Gene_Symbol
Genes (26): ADH1A, ADH1C, AKR1C3, AKR1C4, CCNE2, CLEC3B, CXCL1, DTL, EFEMP1, FAM111B, FAXDC2, GAL, HAS2, KLF9, KRTAP2-3, MAN1C1, PDGFRB, PTGIS, RCAN2, RRM2, RUNX1T1, SECTM1, SERPINF1, SLC9A9, TNXB, WFDC1

Column: v1.xml-Table_4-Gene_Symbol
Genes (25): BAK1, BAP1, BCL2A1, COXFA4L3, CXCL1, CXCL6, CXCL8, DDR1, EIF4G1, H3C15, LAMB2, LTB, MIB2, MKNK2, MUC6, NEFL, NES, PLEC, RRBP1, SEMA3F, TNK2, VIM, VSTM2L, ZNF768, ZYX
